Paper: PMC5054341 (part 2 of 4)
Gene lists read by software from the paper's tables and supplementary files (Rummagene). Names were converted to human gene symbols, whatever the organism studied; row order is not kept.

Column: 10.1074_M116.060368_mcp.M116.060368-1.xlsx-iTRAQ_analysis-Unnamed_2
Caption: Supplemental Data
Genes (2239): A1BG, A2M, AARS1, ABCB6, ABCB7, ABCC1, ABCC4, ABCE1, ABCF1, ABHD11, ABHD14B, ABHD16A, ABHD17B, ABI1, ABLIM3, ACAA1, ACAA2, ACACA, ACAD8, ACAD9, ACADM, ACADS, ACADSB, ACADVL, ACAP2, ACAT1, ACAT2, ACBD3, ACLY, ACO1, ACO2, ACOT1, ACOT13, ACOT7, ACOT8, ACOT9, ACOX1, ACP1, ACSBG1, ACSF3, ACSL1, ACSL4, ACSL5, ACSS1, ACSS2, ACTB, ACTC1, ACTN1, ACTN2, ACTN4, ACTR10, ACTR1A, ACTR2, ACTR3, ACVR1, ACYP1, ADAM10, ADAMDEC1, ADCY6, ADD1, ADD3, ADH5, ADPRH, ADRA2A, ADSL, ADSS2, AFAP1, AFG3L2, AFM, AGAP2, AGK, AGL, AGO2, AGPAT1, AGPS, AGT, AHCY, AHCYL1, AHCYL2, AHSA1, AHSG, AIF1, AIFM1, AIMP1, AIP, AK1, AK2, AK3, AKAP19, AKR1A1, AKR1B1, AKR7A2, AKT1, AKT2, ALAD, ALB, ALDH16A1, ALDH18A1, ALDH4A1, ALDH5A1, ALDH6A1, ALDH9A1, ALDOA, ALDOC, ALG5, ALOX12, AMBP, AMPD2, ANGPT1, ANK1, ANKFY1, ANKMY2, ANKRD28, ANKS1A, ANO10, ANO6, ANXA1, ANXA11, ANXA2, ANXA3, ANXA4, ANXA5, ANXA6, ANXA7, AP1B1, AP1G1, AP1G2, AP1M1, AP1S1, AP1S2, AP2A1, AP2A2, AP2B1, AP2M1, AP3B1, AP3D1, AP3M1, AP3S1, AP4E1, APCS, APEH, APLP2, APMAP, APOA1, APOA2, APOA4, APOB, APOBR, APOC1, APOC2, APOC3, APOD, APOE, APOH, APOL1, APOM, APOOL, APP, APPL1, APPL2, APRT, ARAF, ARAP1, ARCN1, ARF3, ARF4, ARF5, ARF6, ARFGAP1, ARFGAP2, ARFGEF1, ARFGEF2, ARFIP1, ARHGAP1, ARHGAP10, ARHGAP15, ARHGAP17, ARHGAP18, ARHGAP25, ARHGAP4, ARHGAP45, ARHGAP6, ARHGDIA, ARHGDIB, ARHGEF1, ARHGEF12, ARHGEF2, ARHGEF7, ARL1, ARL15, ARL2, ARL3, ARL6IP5, ARL8A, ARL8B, ARMC6, ARMC8, ARMCX3, ARPC1A, ARPC1B, ARPC2, ARPC3, ARPC4, ARPC5, ARPC5L, ARRB1, ARSA, ASAH1, ASAP1, ASAP2, ASL, ASMTL, ASPH, ASPSCR1, ASRGL1, ATAD3A, ATE1, ATG3, ATG4C, ATIC, ATL1, ATL3, ATP11B, ATP13A1, ATP1A1, ATP1B3, ATP2A2, ATP2A3, ATP2C1, ATP5F1A, ATP5F1B, ATP5F1C, ATP5F1D, ATP5IF1, ATP5ME, ATP5MF, ATP5MG, ATP5PB, ATP5PD, ATP5PF, ATP5PO, ATP6AP1, ATP6V0A1, ATP6V0D1, ATP6V1A, ATP6V1B2, ATP6V1C1, ATP6V1D, ATP6V1E1, ATP6V1F, ATP6V1G1, ATP6V1H, ATP8A1, ATP9B, ATXN10, AZGP1, AZU1, B2M, BAG2, BAG5, BAG6, BANF1, BANK1, BAX, BCAP29, BCAP31, BCL2L1, BCR, BDNF, BET1, BET1L, BICD2, BID, BIN2, BLMH, BLOC1S1, BLVRA, BLVRB, BOLA2, BPNT1, BRI3BP, BRK1, BROX, BSDC1, BSG, BTK, BTN3A1, BZW1, BZW2, C11orf68, C1QB, C1QBP, C1QC, C1S, C1orf116, C1orf198, C2CD2L, C2CD5, C3, C4A, C4BPA, C5, C6, C7, C8B, C8G, C9, CA1, CA13, CA2, CAB39, CACYBP, CAD, CALCOCO1, CALD1, CALM1, CALR, CALU, CAMK1, CAMK2D, CAMK2G, CAND1, CANT1, CANX, CAP1, CAPN1, CAPN2, CAPNS1, CAPZA1, CAPZA2, CAPZB, CARMIL1, CARS1, CARS2, CASP3, CASP6, CASS4, CAST, CAT, CAVIN2, CBL, CBR1, CC2D1A, CCDC22, CCDC43, CCDC47, CCDC6, CCDC91, CCDC9B, CCL5, CCN2, CCNDBP1, CCNY, CCS, CCT2, CCT3, CCT4, CCT5, CCT6A, CCT7, CCT8, CD109, CD151, CD226, CD2AP, CD36, CD40, CD40LG, CD46, CD47, CD55, CD59, CD5L, CD63, CD82, CD84, CD9, CDC37, CDC42, CDC42BPB, CDC50A, CDK5, CDK5RAP3, CDS2, CDV3, CELF2, CEP170, CFB, CFH, CFHR2, CFI, CFL1, CHCHD3, CHID1, CHMP1A, CHMP1B, CHMP2A, CHMP3, CHMP4A, CHMP4B, CHMP5, CHMP6, CHORDC1, CIAPIN1, CIRBP, CISD1, CISD2, CKAP5, CLASP1, CLASP2, CLCC1, CLCN3, CLCN7, CLDN3, CLDN5, CLEC11A, CLEC1B, CLIC1, CLIC4, CLINT1, CLIP1, CLIP2, CLPP, CLTA, CLTB, CLTC, CLU, CMIP, CMPK1, CMTM5, CNDP2, CNN2, CNP, CNPY2, CNPY3, CNST, COA3, COASY, COG1, COG2, COG4, COG6, COMT, COPA, COPB1, COPB2, COPE, COPG1, COPG2, COPS2, COPS3, COPS4, COPS5, COPS6, COPS7A, COPS7B, COPS8, COPZ1, CORO1A, CORO1B, CORO1C, CORO7, COTL1, COX4I1, COX5A, COX5B, COX6B1, COX6C, COX7A2, COX7A2L, COXFA4, CP, CPNE1, CPNE2, CPNE3, CPOX, CPPED1, CPT1A, CPT2, CRACD, CRAT, CRBN, CRELD1, CRK, CRKL, CRLF3, CRTAP, CRYL1, CRYZ, CS, CSDE1, CSE1L, CSK, CSNK2A2, CSNK2B, CSRP1, CST3, CSTB, CTBP1, CTDSPL, CTNNA1, CTNNB1, CTNND1, CTPS1, CTPS2, CTSA, CTSC, CTSD, CTSG, CTSW, CTTN, CUL2, CUL3, CUL5, CUTA, CUX1, CYB5B, CYB5R1, CYB5R3, CYC1, CYCS, CYFIP1, CYP20A1, CYRIB, CYTH2, CZIB, DAAM1, DAB2, DAD1, DAG1, DAPP1, DARS1, DARS2, DAZAP1, DBI, DBN1, DBNL, DBT, DCD, DCTD, DCTN1, DCTN2, DCTN3, DCTN4, DCTN5, DCUN1D1, DCXR, DDAH2, DDB1, DDI2, DDOST, DDRGK1, DDT, DDX1, DDX19B, DDX3X, DDX6, DECR1, DEFA1, DENND2C, DENND3, DENR, DERA, DGKA, DGKG, DGLUCY, DHRS4, DHRS7, DHRS7B, DHX29, DIABLO, DIAPH1, DIPK2A, DLAT, DLD, DLGAP4, DLST, DMAC2L, DMTN, DNAJA1, DNAJA2, DNAJB1, DNAJB11, DNAJB2, DNAJB6, DNAJC13, DNAJC16, DNAJC3, DNAJC9, DNM1, DNM1L, DNM2, DNM3, DNPEP, DOCK10, DOCK11, DOCK5, DOCK8, DOK1, DOK2, DOK3, DPM1, DPM3, DPP3, DPP7, DPYD, DPYSL2, DSTN, DTD1, DTYMK, DUSP23, DUSP3, DUT, DYNC1H1, DYNC1LI1, DYNLL1, DYNLL2, DYNLRB1, ECE1, ECH1, ECHDC1, ECHS1, ECI1, ECI2, ECM1, ECPAS, EEA1, EEF1A1, EEF1B2, EEF1D, EEF1G, EEF2, EFEMP1, EFNB1, EFR3A, EGF, EHBP1L1, EHD1, EHD3, EHD4, EHHADH, EIF2AK2, EIF2B1, EIF2B5, EIF2S1, EIF2S2, EIF2S3, EIF3A, EIF3B, EIF3C, EIF3D, EIF3E, EIF3F, EIF3G, EIF3H, EIF3I, EIF3J, EIF3K, EIF3L, EIF3M, EIF4A1, EIF4A2, EIF4B, EIF4E, EIF4G1, EIF4G2, EIF4G3, EIF4H, EIF5, EIF5A, EIF5B, EIF6, ELAVL1, ELMO1, ELOB, ELOC, EMC1, EMC2, EMC8, EMD, EMILIN1, EML2, EML3, EML4, ENDOD1, ENO1, ENO2, ENOPH1, ENOSF1, ENPP4, ENSA, EPB41, EPB41L3, EPHX1, EPHX2, EPN1, EPRS1, EPS15, EPS15L1, ERAP1, ERBIN, ERC1, ERLIN1, ERLIN2, ERMP1, ERO1B, ERP29, ERP44, ESAM, ESD, ESYT1, ESYT2, ETF1, ETFA, ETFB, ETHE1, EXOC1, EXOC2, EXOC3, EXOC3L2, EXOC3L4, EXOC4, EXOC5, EXOC6B, EXOC7, EXOC8, EZR, F11R, F13A1, F13B, F2, F2RL3, F5, F8A1, FABP5, FADD, FAF1, FAF2, FAH, FAHD2A, FAM107B, FAM114A2, FAM120A, FAM177A1, FAM234A, FAM3C, FAM89B, FAM91A1, FARSB, FASN, FBLN5, FBXO7, FCER1G, FCGR2A, FCN1, FDPS, FER, FERMT2, FERMT3, FES, FETUB, FGA, FGB, FGD3, FGD4, FGFR1OP2, FGG, FH, FHIP2A, FHL1, FHL2, FHL3, FHOD1, FIBP, FIS1, FKBP15, FKBP1A, FKBP2, FKBP3, FKBP5, FKBP8, FLII, FLNA, FLOT1, FLOT2, FN1, FN3K, FN3KRP, FNBP1L, FRMD4B, FRYL, FUT8, FYB1, FYCO1, FYN, G3BP1, G6PD, GABARAPL2, GAK, GALK1, GALK2, GALT, GANAB, GAPDH, GAPVD1, GART, GAS2L1, GATD1, GATD3, GATM, GBE1, GBF1, GC, GCC2, GCDH, GCLM, GCN1, GDI1, GDI2, GET3, GFPT1, GFUS, GGA1, GGA3, GGCT, GGH, GGPS1, GHDC, GIPC1, GIPC3, GIT1, GIT2, GK, GLB1, GLG1, GLIPR2, GLO1, GLOD4, GLRX3, GLRX5, GLS, GLTP, GLUD1, GMFB, GMFG, GMIP, GMPPA, GMPPB, GMPR, GMPR2, GMPS, GNA13, GNAI2, GNAQ, GNAS, GNAZ, GNB1, GNB2, GNB4, GNB5, GNG10, GOLGA2, GOLGA3, GOLGB1, GOLIM4, GOLPH3, GORASP2, GOT1, GOT2, GP1BA, GP1BB, GP5, GP6, GP9, GPD1L, GPD2, GPHRB, GPI, GPLD1, GPS1, GPSM3, GPX1, GPX4, GRAP2, GRB2, GRHPR, GRIPAP1, GRK2, GRK6, GRPEL1, GSDMD, GSK3A, GSK3B, GSN, GSPT1, GSR, GSS, GSTK1, GSTM3, GSTM5, GSTO1, GSTP1, GTPBP1, GTPBP2, GUCY1A1, GUCY1B1, GUSB, GYG1, GYS1, H1-3, H2AC12, H2BC12, H3C1, H4C1, HACD3, HACD4, HACL2, HADH, HADHA, HADHB, HAGH, HARS1, HBA1, HBB, HBD, HBS1L, HCLS1, HDAC6, HDGF, HDHD2, HDLBP, HEBP2, HECTD3, HECTD4, HERC4, HEXA, HEXB, HEXIM2, HGD, HGS, HIBADH, HIBCH, HINT1, HINT2, HK1, HLA-A, HLA-B, HLA-E, HM13, HMGCL, HNRNPA2B1, HNRNPC, HNRNPF, HNRNPH1, HNRNPK, HOOK3, HP, HPCAL1, HPRT1, HPS1, HPSE, HPX, HRG, HS1BP3, HSD17B10, HSD17B11, HSD17B12, HSD17B4, HSP90AA1, HSP90AB1, HSP90B1, HSPA1A, HSPA4, HSPA5, HSPA8, HSPA9, HSPB1, HSPD1, HSPE1, HSPH1, HTRA2, HTT, HUWE1, HYCC1, HYI, HYOU1, IARS1, IARS2, ICAM2, IDH1, IDH2, IDH3A, IER3IP1, IFI35, IFT27, IGBP1, IGF2BP2, IGFALS, IGLL5, IKBKB, IKBKG, ILK, IMMT, IMPA1, IMPDH2, INF2, INPP4B, INPP5A, INPP5B, INPP5D, INPPL1, IPO5, IPO7, IPO9, IQGAP2, IRAG1, IRAG2, IRAK4, IRGQ, ISOC1, ISOC2, IST1, ITGA2, ITGA2B, ITGA5, ITGA6, ITGAV, ITGB1, ITGB3, ITGB5, ITIH1, ITIH2, ITIH4, ITPA, ITPKB, ITPR1, ITPR2, ITPRID2, ITSN2, IVD, JAGN1, JAK2, JAK3, JAM3, JCHAIN, KALRN, KANK2, KARS1, KAZN, KCNA3, KGD4, KIAA0513, KIF13B, KIF2A, KIF5B, KLC1, KLKB1, KNG1, KPNA3, KPNA4, KPNA6, KPNB1, KRT1, KRT10, KRT16, KRT2, KRT5, KRT6A, KRT9, KSR1, KTN1, KYAT3, L2HGDH, L3HYPDH, LACTB, LACTB2, LAMA4, LAMA5, LAMB1, LAMC1, LAMP1, LAMTOR1, LAMTOR2, LAMTOR3, LANCL2, LANCL3, LAP3, LARS1, LARS2, LASP1, LBP, LCP1, LCP2, LDHA, LDHB, LDLRAP1, LETM1, LGALS1, LGALS12, LGALS3BP, LGALS8, LGALSL, LHFPL2, LIMA1, LIMD1, LIMS1, LMAN1, LMAN2, LMNA, LNPEP, LONP1, LOXL3, LPCAT3, LPP, LRBA, LRCH1, LRG1, LRPPRC, LRRC32, LRRC40, LRRC47, LRRC57, LRRC59, LRRC8D, LRRFIP1, LRRFIP2, LSM1, LSS, LTA4H, LTBP1, LTF, LXN, LY6G6F, LYN, LYPLA1, LYPLA2, LYPLAL1, LYZ, LZIC, M6PR, MACF1, MADD, MAGED2, MAGT1, MAN1A1, MAN2A1, MAN2A2, MANF, MAOB, MAP1A, MAP1S, MAP2K1, MAP2K3, MAP2K4, MAP3K5, MAP4, MAP4K2, MAP4K5, MAPK1, MAPK14, MAPK3, MAPKAPK2, MAPKAPK3, MAPRE1, MAPRE2, MAT2A, MAT2B, MBP, MCCC2, MCU, MDH1, MDH2, ME1, ME2, MESD, METAP1, METAP2, MFF, MFN2, MFSD6, MGAT1, MGLL, MIA3, MICAL1, MIEN1, MIF, MINDY1, MLC1, MLEC, MLYCD, MMRN1, MMUT, MOB1B, MOB2, MOB3C, MOB4, MOGS, MON2, MPI, MPL, MPO, MPP1, MPRIP, MPST, MRI1, MRPL12, MRPL24, MSN, MSRA, MT-CO2, MTAP, MTCH1, MTCH2, MTDH, MTHFD1, MTHFR, MTHFS, MTM1, MTMR12, MTMR14, MTOR, MTPN, MTSS1, MVD, MVP, MYADM, MYCBP, MYCBP2, MYCT1, MYD88, MYDGF, MYH10, MYH9, MYL12A, MYL6, MYL9, MYLK, MYO18A, MYO1C, MYO5A, MYO9B, NAA15, NACA, NADSYN1, NAE1, NAGA, NAGK, NAMPT, NANS, NAP1L1, NAP1L4, NAPA, NAPG, NAPRT, NARS1, NAXE, NBAS, NBEAL2, NCK1, NCK2, NCKAP1, NCKAP1L, NCKIPSD, NCLN, NCOA7, NCSTN, NDUFA10, NDUFA12, NDUFA13, NDUFA2, NDUFA5, NDUFA8, NDUFA9, NDUFAB1, NDUFB10, NDUFB11, NDUFB4, NDUFB6, NDUFB9, NDUFC2, NDUFS1, NDUFS2, NDUFS3, NDUFS4, NDUFS5, NDUFS7, NDUFV1, NDUFV2, NECAP2, NECTIN2, NEDD4L, NEDD8, NEK7, NEK9, NENF, NEXN, NFATC1, NFKB1, NFU1, NHERF1, NHLRC2, NIBAN1, NID1, NID2, NIF3L1, NIPSNAP2, NIPSNAP3A, NIT1, NIT2, NLRX1, NME1, NME2, NMNAT3, NMT1, NNT, NOMO3, NPEPPS, NPLOC4, NRBP1, NRDC, NRGN, NSF, NSFL1C, NT5C, NT5C3A, NUCB1, NUCB2, NUDC, NUDT2, NUDT3, NUDT5, NUMB, NUTF2, OCIAD1, OGA, OGDH, OLA1, OPA1, OPHN1, OPLAH, OPTN, ORAI1, ORM1, ORM2, OSBP, OSBPL3, OSBPL8, OSTF1, OTUB1, OTUD6B, OTULIN, OXCT1, OXR1, OXSR1, P2RX1, P3H1, P4HB, PA2G4, PABPC1, PACS1, PACSIN2, PAFAH1B1, PAFAH1B2, PAFAH1B3, PAICS, PAIP1, PAK2, PANX1, PARD3, PARK7, PARVB, PAWR, PBDC1, PCBP1, PCBP2, PCCA, PCCB, PCK2, PCMT1, PCNP, PCSK6, PCTP, PCYOX1L, PCYT2, PDAP1, PDCD10, PDCD5, PDCD6, PDCD6IP, PDE3A, PDE5A, PDGFA, PDGFD, PDHA1, PDHB, PDHX, PDIA3, PDIA4, PDIA5, PDIA6, PDK1, PDK3, PDLIM1, PDLIM5, PDLIM7, PDXDC1, PEA15, PEAR1, PEBP1, PECAM1, PEF1, PEPD, PEX11B, PF4, PFAS, PFDN2, PFDN4, PFDN5, PFDN6, PFKL, PFKM, PFKP, PFN1, PGAM1, PGAM5, PGD, PGK1, PGLS, PGM1, PGM2, PGM2L1, PGP, PGRMC1, PGRMC2, PHB1, PHB2, PHKA2, PHKB, PHPT1, PI4KA, PICALM, PIK3CB, PIK3CG, PIK3R1, PIK3R6, PIP4K2A, PIP4K2B, PIP4P2, PIP5K1C, PITHD1, PITPNA, PITPNB, PITPNM2, PKHD1L1, PKM, PKN1, PLA2G4A, PLAA, PLCB2, PLCB3, PLCB4, PLCG2, PLEC, PLEK, PLEKHF2, PLEKHO1, PLEKHO2, PLG, PLGRKT, PLIN3, PLOD3, PLPBP, PLS3, PLSCR1, PLXDC2, PLXNA4, PLXNB2, PLXNB3, PMM2, PMPCB, PMVK, PNKD, PNP, PON1, PPA1, PPA2, PPBP, PPCDC, PPCS, PPIA, PPIB, PPID, PPIF, PPIH, PPIL3, PPM1A, PPM1B, PPM1F, PPME1, PPP1CA, PPP1CB, PPP1R12A, PPP1R12C, PPP1R14A, PPP1R21, PPP1R3D, PPP1R3E, PPP1R7, PPP1R9B, PPP2CA, PPP2R1A, PPP2R5A, PPP2R5E, PPP3CA, PPP3CB, PPP3R1, PPP5C, PPP6C, PPP6R1, PPP6R3, PRAF2, PRDX1, PRDX2, PRDX3, PRDX4, PRDX5, PRDX6, PREP, PRG3, PRKAA1, PRKAB1, PRKACA, PRKACB, PRKAG1, PRKAR1A, PRKAR1B, PRKAR2A, PRKAR2B, PRKCA, PRKCB, PRKCD, PRKCQ, PRKCSH, PRKG1, PROS1, PROSER2, PRPSAP2, PRRC1, PRRC2A, PRSS1, PRTFDC1, PRUNE1, PRXL2B, PSAP, PSMA1, PSMA2, PSMA3, PSMA4, PSMA5, PSMA6, PSMA7, PSMB1, PSMB10, PSMB2, PSMB3, PSMB4, PSMB6, PSMB7, PSMB8, PSMB9, PSMC1, PSMC2, PSMC3, PSMC4, PSMC5, PSMC6, PSMD1, PSMD10, PSMD11, PSMD12, PSMD13, PSMD14, PSMD2, PSMD3, PSMD4, PSMD5, PSMD6, PSMD7, PSMD8, PSMD9, PSME1, PSME2, PSMF1, PSTPIP2, PTBP1, PTGES3, PTGR3, PTGS1, PTK2, PTK2B, PTP4A2, PTPA, PTPN1, PTPN11, PTPN12, PTPN18, PTPN23, PTPN6, PTPN7, PTPRA, PTPRC, PTPRJ, PTRHD1, PUDP, PURA, PYGB, PYGL, PYM1, PZP, QDPR, QSOX1, RAB10, RAB11B, RAB11FIP3, RAB13, RAB14, RAB18, RAB1A, RAB1B, RAB21, RAB27A, RAB27B, RAB2A, RAB2B, RAB30, RAB31, RAB32, RAB33A, RAB35, RAB37, RAB38, RAB3C, RAB3GAP1, RAB3GAP2, RAB4A, RAB4B, RAB5A, RAB5B, RAB5C, RAB6A, RAB6B, RAB7A, RAB8A, RABEP1, RABEP2, RABGAP1, RABGEF1, RABGGTA, RAC1, RAC2, RAD23B, RALB, RAN, RANBP1, RANGAP1, RAP1A, RAP1B, RAP1GAP2, RAP1GDS1, RAP2B, RAP2C, RAPGEF2, RARRES2, RARS1, RASA1, RASA3, RASGRP2, RBP4, RCN2, RDH11, RDH14, RDX, REEP5, RELA, RELCH, RELN, RENBP, RETREG3, RFLNB, RGCC, RGS10, RGS18, RGS19, RGS6, RHEB, RHOA, RHOF, RHOG, RHOT1, RHOT2, RIC8A, RILP, RILPL2, RIN3, RIPOR3, RIT1, RMDN3, RNASE3, RNASEL, RNASET2, RNF11, RNF123, RNF213, RNH1, RO60, ROCK1, ROCK2, RP2, RPIA, RPL12, RPLP0, RPLP2, RPN1, RPN2, RPS12, RPS16, RPS17, RPS28, RPS3, RPS6KA3, RPSA, RRAGC, RRAS, RRBP1, RSU1, RTCA, RTCB, RTN1, RTN2, RTN4, RTRAF, RUFY1, RUSF1, RUVBL1, RUVBL2, S100A4, S100A6, S100A8, S100A9, SAA4, SACM1L, SAMD14, SAMM50, SAR1A, SAR1B, SBDS, SCAMP1, SCAMP2, SCAMP3, SCAMP4, SCARF1, SCCPDH, SCFD1, SCP2, SCPEP1, SCRN1, SCYL1, SCYL2, SDHA, SDHB, SEC11A, SEC13, SEC22B, SEC23A, SEC23IP, SEC24A, SEC24C, SEC24D, SEC31A, SEC61A1, SEC61B, SEC62, SEC63, SELP, SEMA4D, SERPINA1, SERPINA3, SERPINA5, SERPINA6, SERPINB1, SERPINB6, SERPINB9, SERPINC1, SERPIND1, SERPINE1, SERPINE2, SERPINF1, SERPINF2, SERPING1, SERPINH1, SESTD1, SFXN1, SFXN3, SGTA, SH3BGRL, SH3BGRL2, SH3BGRL3, SH3BP1, SH3GL1, SH3GLB1, SH3GLB2, SH3PXD2A, SH3PXD2B, SHMT1, SHMT2, SIRT2, SIRT5, SKAP2, SKIC2, SKIC3, SKIC8, SKP1, SLA2, SLAIN2, SLC16A3, SLC25A1, SLC25A11, SLC25A12, SLC25A13, SLC25A15, SLC25A20, SLC25A24, SLC25A3, SLC25A5, SLC25A6, SLC27A4, SLC2A1, SLC2A3, SLC30A5, SLC3A2, SLC44A1, SLC44A2, SLC4A1, SLC4A2, SLC9A1, SLC9A9, SLFN14, SLK, SLMAP, SMAD1, SMAP2, SMS, SMTN, SNAP23, SNAP29, SNAPIN, SNCA, SND1, SNTB1, SNX1, SNX12, SNX17, SNX2, SNX29, SNX3, SNX5, SNX6, SNX9, SOD1, SOD2, SORD, SORT1, SOS1, SPAG9, SPARC, SPCS2, SPECC1, SPN, SPTA1, SPTAN1, SPTB, SPTBN1, SPTLC1, SQOR, SRC, SRGN, SRI, SRPRA, SRPRB, SSBP1, SSH1, SSR1, SSR3, SSR4, ST13, ST3GAL6, STAM, STAM2, STAMBP, STARD3NL, STAT1, STAT3, STAT5A, STAT5B, STEAP3, STIM1, STIP1, STK10, STK24, STK26, STK3, STK38, STK39, STK4, STMN1, STOM, STOML2, STON2, STRAP, STRIP2, STRN, STRN3, STRN4, STT3A, STT3B, STX11, STX12, STX16, STX4, STX5, STX7, STX8, STXBP1, STXBP2, STXBP3, STXBP5, SUCLA2, SUCLG1, SUCLG2, SUGT1, SULT1A1, SULT1A3, SUMF2, SUMO2, SURF4, SUSD1, SVIP, SYK, SYNCRIP, SYNGR2, SYTL4, TAB1, TACC1, TACC3, TAGLN2, TALDO1, TANGO2, TAOK1, TAOK3, TAP1, TAP2, TAPBP, TARDBP, TARS1, TARS3, TAX1BP3, TBC1D10B, TBC1D13, TBC1D15, TBC1D20, TBC1D23, TBC1D24, TBC1D5, TBC1D9B, TBCA, TBCB, TBCD, TBCE, TBK1, TBXAS1, TC2N, TCP1, TDRP, TESC, TEX264, TF, TFAM, TFG, TFPI, TFRC, TGFB1, TGFB1I1, THBS1, TIAL1, TIMCC, TIMM44, TIMM50, TIMP1, TJP2, TKFC, TKT, TLN1, TLN2, TM9SF2, TM9SF4, TMCC2, TMCO1, TMED10, TMED2, TMED5, TMED7, TMED8, TMED9, TMEM109, TMEM263, TMEM33, TMEM40, TMEM43, TMEM63A, TMEM87B, TMOD3, TMT1A, TMX1, TMX3, TNFAIP8, TNIK, TNPO1, TNPO3, TNS1, TOLLIP, TOM1L2, TOMM22, TOMM34, TOMM40, TOMM70, TOR1A, TOR4A, TPD52, TPD52L2, TPI1, TPM1, TPM2, TPM3, TPM4, TPMT, TPP1, TPP2, TPST2, TPT1, TRAF2, TRAF6, TRAP1, TRAPPC10, TRAPPC11, TRAPPC3, TRAPPC4, TREML1, TRIM21, TRIM25, TRIM58, TRIOBP, TRIP10, TRPC6, TSC22D3, TSC22D4, TSG101, TSN, TSNAX, TSPAN14, TSPAN32, TSPAN33, TSPAN9, TST, TTC1, TTC27, TTC7B, TTLL12, TTR, TTYH3, TUBA1B, TUBA1C, TUBA4A, TUBA8, TUBB, TUBB1, TUBB4B, TUBG1, TUFM, TVP23B, TWF2, TXN, TXNDC12, TXNDC17, TXNDC5, TXNDC9, TXNL1, TXNL4A, TXNRD1, TYMP, UACA, UBA1, UBA3, UBA5, UBA6, UBA7, UBAP1, UBAP2L, UBASH3B, UBC, UBE2D3, UBE2H, UBE2J1, UBE2K, UBE2L3, UBE2M, UBE2N, UBE2O, UBE3C, UBE4B, UBL4A, UBQLN1, UBR1, UBR4, UBXN1, UBXN6, UCHL3, UCHL5, UFC1, UFD1, UFL1, UGGT1, UGP2, UMPS, UNC13D, UNC45A, UPF1, UQCRB, UQCRC1, UQCRC2, UQCRFS1, UQCRH, UROD, USO1, USP14, USP15, USP24, USP47, USP5, USP9X, UTRN, VAMP3, VAMP7, VAMP8, VAPA, VAPB, VARS1, VASP, VAT1, VAV1, VAV3, VBP1, VCL, VCP, VCPIP1, VDAC1, VDAC2, VDAC3, VIL1, VIM, VIPAS39, VPS11, VPS13A, VPS13C, VPS16, VPS18, VPS25, VPS26B, VPS26C, VPS28, VPS29, VPS33A, VPS33B, VPS35, VPS36, VPS37B, VPS39, VPS41, VPS45, VPS4A, VPS4B, VPS52, VPS53, VTA1, VTI1A, VTI1B, VTN, VWA5A, VWF, WARS1, WAS, WASF1, WASF2, WASF3, WASHC2C, WASHC5, WBP2, WDFY1, WDR1, WDR11, WDR13, WDR37, WDR44, WIPF1, WNK1, XK, XPNPEP1, XPO1, XPO7, XPOT, XRN1, XYLT2, YARS1, YES1, YKT6, YOD1, YWHAB, YWHAE, YWHAG, YWHAH, YWHAQ, YWHAZ, ZC3HAV1, ZFAND2B, ZMPSTE24, ZNF185, ZPR1, ZW10, ZYX, ZZEF1
